Paper: PMC4406672
Source: Rummagene, which extracts columns of genes from supplementary tables. Genes are given as human symbols even where the study used another organism, and not in the table's order.

Column: acel0014-0433.pdf-5-COL1A1
Genes (17): COL12A1, COL13A1, COL14A1, COL15A1, COL18A1, COL1A2, COL2A1, COL3A1, COL4A1, COL4A2, COL6A2, COL6A3, COL7A1, COL8A1, COL9A2, COL9A3, GOLGA1

Column: acel0014-0433.pdf-5-Unnamed_1
Genes (20): COL1A1, COL1A2, COL2A1, COL3A1, COL4A1, COL4A4, COL4A6, COL5A1, COL5A2, COL5A3, COL6A1, COL6A2, COL6A3, COL6A5, COL6A6, COL7A1, COL8A1, COL8A2, COL9A1, COL9A2
